Paper: PMC12603115
Gene lists read by software from the paper's tables and supplementary files (Rummagene). Names were converted to human gene symbols, whatever the organism studied; row order is not kept.

Column: 41386_2025_2213_MOESM1_ESM.docx-0-Protein_Name
Genes (5): HPRT1 CNR2 IL6 CNR1 TREM2
